Gene lists read by software from the paper's tables and supplementary files (Rummagene). Names were converted to human gene symbols, whatever the organism studied; row order is not kept.

Genes (1758): IGFBP5, KL, NT5C1B, SYNDIG1, ZP4, CFAP276, HOXC13, MARCO, MMP26, PSMC5, MYF6, PRKN, DDO, SOX1, NAP1L3, FAM133B, OR10T2, HS3ST1, CD40LG, ADGRV1, EID2, SLC28A2, RRBP1, ATAD2B, PCDHB13, TBR1, COXFA4L3, HRH2, KRTAP9-8, NBEAL1, COLGALT2, RIMS2, ELOVL4, PREX2, VPS13C, TMEM243, KRTAP13-1, PDK4, FGFR2, RPF1, SOX6, ZNF214, CRCT1, RXFP2, TMEM176A, OR56A3, BPIFA3, THBS4, PAX8, PDZRN4, CADPS2, LAMA1, KCND2, OR9I1, SLC30A10, TPD52L3, P2RY1, ATL1, PDPN, CLIC6, RBM46, FGF12, MEGF10, LEF1, SELP, CFAP161, CUL1, WRN, SMCO4, TCP10L, TTC9, HLA-DMA, RCBTB1, CCND2, TBX4, MAEL, CMTM8, GNAS, CEMIP, MYRIP, CFAP95, OCIAD2, IQSEC2, HOXA11, ADCY9, NKX2-5, NUMBL, ELMO1, IRF6, HOMER2, PPM1A, DCUN1D1, GALNT8, MAP7D2, TFAP2D, NCAPD3, RBM11, ARPP21, IFNA5, B4GALNT3, CD1C, OR8U1, PRR15, CD1D, ADAMTS2, FCRL2, VWA2, CDH12, AGXT2, OR1J2, BARHL1, REC114, IL25, OR52K1, HEY2, TBX20, CAMK4, ADD2, TNFRSF17, DNAJC7, RIT2, IFNA8, PHKA2, PDE1B, IRX2, CTTNBP2, APH1B, UMOD, MYH8, BBS5, SLC17A8, PIGC, SHISA2, RAPGEF4, GAS7, PTPRG, PCDHB2, KCNMB4, TAF1A, MTFMT, TOPAZ1, WT1, TIGIT, UTP23, SHISAL2A, KCNQ3, CYP7A1, NEFM, B3GALNT1, VSTM2A, HLA-DPB1, SCGB1D1, TAS2R42, ATOH1, CYRIA, MYH1, RESP18, HTATSF1, SGK3, DAAM2, BARX2, PAK1, HPX, TRPC7, HOXD4, RNF182, GPR21, SYCP1, TAGAP, OR1J4, QKI, ZNF536, TMEM98, SEMA3E, MORN5, RASGRP3, OR1Q1, MSL3, IFT57, KCNB2, MACROH2A2, THRB, APCDD1, VGLL2, PAPOLB, SRFBP1, VPS26A, AFF3, RPS6KC1, VAV3, PON3, LHX6, SNRK, FKBP6, OR6K2, LDLRAD3, CABP1, SERGEF, CEP15, OR10Z1, PCK1, CD1A, NKX3-2, PLEKHA7, IQGAP2, GATM, C14orf39, SERTAD4, KRT28, C1orf21, CDK6, CPD, TRIM60, KLHL14, RIMOC1, CYTIP, KRTAP9-3, POU4F2, DNAJC5B, TDO2, GALNT14, TSLP, FGD1, SCNN1G, COMMD3, PGLYRP3, SRGAP3, ISOC1, PROX1, MTCL3, HRH4, WHRN, RAG2, A4GNT, DACT1, OR13C2, PRICKLE1, STMN1, CTNNA3, BMP10, CEACAM21, DIRAS2, HTR2C, CCNH, CGNL1, LRTM2, TMEM106C, ARF5, ANG, ATXN7L2, ID4, PDE5A, DKK1, TMEM178A, GSN, MOGAT1, GNG10, HTR3B, FAM219A, F7, ZC2HC1A, TMPRSS11E, NEIL2, SCG3, OR8S1, MAGEB16, PRDM6, CATSPER1, ABCC8, PMPCB, METTL9, MAGEB3, LCE2A, LHX2, KDM2A, FAM241B, SPRR2B, MIA3, IL3, TMCO5A, WFDC10B, SCN5A, OR5A1, SLC4A10, GJA10, SLC15A1, FETUB, LPO, ATP11B, PIK3CG, TPH2, RSBN1L, OR9G4, PCDHGB4, FGF4, TMEM45B, PHTF2, SEMA6C, OR51V1, DYRK3, OTX2, CSTA, DPYSL5, ZNF608, RNASE7, CDH22, NLGN1, GDAP1, SYTL4, MAD2L2, MYO9A, SLC5A7, RBMX2, DGKI, OR10G8, DNER, AKAP9, LYSMD2, DOK5, SPICE1, FBLL1, AIF1, COL19A1, CCDC181, WNT16, ABCC11, MCC, ZNF407, TFAP2B, HS3ST3A1, PARM1, TRIM71, SUCO, ESRRG, PLEKHH2, NEUROD6, SACK1D, GJB2, GPT2, CABCOCO1, SYT13, UBE2Q2, MED9, DNPEP, ARMC3, CLK3, HIGD2B, TRIM42, CLDN17, UGGT2, CLUL1, RCN2, FJX1, KRTAP1-1, RAX, SP5, TRIL, MAP3K1, PRRC1, CRIPTO, VARS2, PLXNA2, PRKAB2, NEB, SERTM1, ZNF215, SLC22A9, OR1C1, CD247, FYTTD1, CNPY1, GIMAP1, OR52H1, RPS23, VPS13A, KCNJ9, C7orf57, TLX1, ANXA13, ALX4, KLB, F13A1, C3orf38, IRX5, HOXD12, PTPRZ1, UBQLNL, DNAJC6, CD5L, WIPI1, KCNJ8, AATF, BBS4, TDRD6, DCAF8L2, CASD1, PPCS, IKZF3, HS6ST3, SLC4A5, SYBU, CHODL, EFCAB3, ATG4C, CUX2, JHY, VNN2, IFTAP, FAM229B, EDARADD, TMEM255A, ATP5MC2, SDR42E1, NDUFA9, PRR21, RNF175, KCNJ1, BTBD8, SLC60A2, RNASE2, IL10, FCER1A, DDX18, ST8SIA1, RNASE9, ERMP1, GNG11, CCN2, ALDH1A2, HOXA7, TNFSF18, LHX8, EGFL6, ELOVL2, DYNC1I1, GPR84, CXCL8, KAZN, GIGYF2, BMI1, TRPM8, RUBCNL, CRB1, UGT3A2, FMNL3, ENHO, RAI2, MAP3K19, OR6N1, RXRG, RYK, CLCA2, PRR23B, DOCK3, RTF2, SPATA22, MTLN, IFNA2, NSD3, KBTBD12, NFE2, GATA4, NDFIP2, AQP9, ABCG1, FZD3, ZNF680, SLC36A3, TSPAN5, BRS3, CDC14B, OR2V2, SLC4A8, LEMD2, APOL3, TMEM207, CCR6, SLC7A7, PRLR, SH3PXD2A, FBXO3, SPRR2A, INKA2, FREM2, EXO5, CLEC1B, GPR150, SCRN2, TECTA, PODXL, GRIN2B, NAPG, NEFL, MUC15, LDB2, SLC30A8, VSIG1, HBG2, RGS4, OR1L3, ERMAP, ASCL1, MTMR9, DDX20, LEMD3, CCR2, DMKN, PGCKA1, EPHA10, PCYT1B, MARCHF11, ATP1A1, NXPH2, EIF4E3, CAPSL, C5orf58, ZNF516, SLCO5A1, FREM1, KCNMB2, CCR3, RFLNA, ZIC4, UMPS, GUCA1B, KCNN3, TMOD2, SCGN, PCLO, PAX2, DEFB129, AOAH, PURG, OR52B6, ASAH1, SELENOK, CCR9, GUCY2D, OR10J1, IL17D, H4C7, DPF3, IRAG1, SLC9A2, OR1L1, MACIR, DLX4, SLC7A8, GRAMD1C, RHOH, FUT9, SLC1A3, PDE6C, DCHS2, SFMBT1, LRRC10, ITIH3, EFHB, CRY2, CACNG5, POGK, TIMM21, LMO2, TNFRSF21, TSC22D3, GAS2, GABRA6, EN2, ZNF664, ABCA5, IL17RB, SLC24A4, ROBO2, NAT1, LINGO4, SYN2, CAMK1G, TUBE1, CDC20B, ALX3, PRAMEF12, GREB1, TAFA4, TMEM100, TMCC3, DLEC1, THBS2, EMX2, ODAD2, RNASE3, SNAP25, LY9, SENP8, OR4F6, DDX4, MYLIP, GRID2, STAC3, LAMB4, CD226, ESM1, NXPH3, GJD4, FGF9, SLC2A14, ST6GAL2, SLCO6A1, MGAT4A, HOXB13, KRTAP24-1, PPFIBP2, IRF4, FPR1, ITIH5, ZNF385D, LAMP5, FCRL3, CSRP3, HLA-DPA1, OR4F15, SCN4B, F10, LRRN1, DDX52, KCNIP4, WFDC13, PPP3R2, RPP38, NIBAN1, PROK2, SERPINA11, PAGE4, AFDN, ST3GAL6, GLIS1, PHGDH, PRKAR2B, HSPBAP1, ADARB2, SLFN11, SPZ1, UTRN, OR6K3, BRAF, ERG, GNAL, ABHD12B, PIP, DMRT3, OR10V1, NIN, C1S, ACSM6, PKIB, OGDHL, DENND2A, GPR101, INSM2, NT5E, RNF128, USP17L2, TAS2R1, GRHL1, FBXO15, NDNF, OR10A4, TSGA13, KLF15, TCP11, EDAR, SPATA6L, ACTA2, OR51D1, FZD7, MERTK, IDH2, TMEM229A, TPO, SMAD5, DNAAF11, KRT72, ZKSCAN7, ACOXL, RBM17, HOXA4, NPC1, LALBA, HS3ST5, IL33R, PPM1J, CETN1, KIRREL1, NR2E1, SLC17A6, CSTF2T, SV2C, ZNF175, RETREG1, MCHR1, MEI1, OR1L6, SLC24A3, PITX3, ENTREP1, FAM124A, MS4A3, PRG2, HCN3, SLIRP, TSPAN7, NPHS2, MYEF2, RFX4, TEX15, MAGEB18, FSTL4, MOS, DCDC1, FAABTP, CEP68, PLAG1, MOV10L1, GRIK3, CIMIP2C, KRT71, GPR174, GNAO1, TBX5, PIP5K1B, KALRN, SORCS1, ULBP2, BAZ1A, KRCC1, OR56A1, TBX19, MTX3, HMGN3, FOXB1, USP25, FAM133A, CRHBP, NCKAP1L, MAGEB10, TAL1, CCDC184, NRP2, KCNN2, ANK2, KERA, PCDHGA11, OR13C5, LILRA1, CHSY3, EYA2, SCGB3A1, IGSF11, FCAR, CDKAL1, PTPRO, H3C1, HEMK2, PIK3AP1, GLIS3, CHRDL1, FAM217A, GLB1L2, CELF2, CDK15, CNMD, CNGB3, NRAP, ZNRF1, KRTAP9-4, SEMG1, DYNAP, OR3A3, C4orf17, OR6N2, NETO1, FCHO2, DEFB118, BCKDHB, UBTD2, LHX1, SHCBP1L, CCDC15, MYO1D, PKIG, CDH13, OR51G1, HK2, DNAH5, ZNF706, AK4, SMARCA2, TSPEAR, RNF169, PCDHB1, FAM184A, CACNA1D, CDH2, FOXG1, TMEM38B, HOXA10, NFATC1, MAPDA, SOX2, OR1N1, CDH4, MYOG, MCUB, CLC, GPNMB, TCF21, FOXI3, PIGM, TENT5C, ARHGEF40, PLPPR1, PPM1E, SYT14, KRTAP8-1, CEP57L1, RPP21, OR52I2, LIN28B, SYT11, KCNMB1, NCF4, TAS2R60, PRSS3, DRAXIN, MSRA, ATP1A4, RTN1, BICDL1, WIF1, SNCAIP, PCSK2, NEBL, CCDC63, ANKS4B, RNF32, ZNF684, SLC9C2, CHIA, PSMB9, TMSB15A, FGF1, ALDH7A1, CLP1, AKR1B10, PRKG1, GYG1, ENPEP, GCNT4, GAD2, NEUROG2, SLC18A2, TMEM126B, PLAAT5, KLHL12, OR52R1, GTPBP10, SLC2A12, CXCR1, TMEM108, SFXN1, ZDHHC9, FCGR2A, SAG, OR6B3, MMP8, F5, OR5M1, KLF3, G6PC2, PAX7, EYA1, VNN1, KRTAP4-1, CGGBP1, SOD3, BBS9, TMEM169, KCNJ10, HS3ST4, GOLGA1, PRDM2, ADAM23, GRAP2, SCN3B, TMEM254, ZIC1, KCNA1, SGPP2, OR2J2, RYR3, KCNK10, BPIFC, FANCI, CCK, CPLX2, LCE5A, OR4M1, RASGEF1B, IRX6, EGFR, NDP, KRTAP10-3, C11orf58, ADAM30, DGKZ, TAAR6, IL1RAPL2, SYTL3, OR52A1, KCND3, TARP, CCNA1, GEMIN6, CLEC2B, DTNB, ATRNL1, SBSPON, TOM1L1, SKAP1, FZD1, KRTAP10-1, ANKRD13A, RNASE12, OR1L4, CCDC3, FGF10, MINAR1, OR10K2, NPNT, TRIM10, TRRAP, CNDP2, JPH1, EFR3A, IL36G, PRDM8, LAIR2, FREM3, SLC4A4, RIMKLA, COL2A1, AURKC, KRAS, LMX1A, TSPAN33, TRAM1L1, PHF20L1, CRHR1, RGS6, HBG1, GUCY1B1, RASGRF2, FAM151A, GPRIN3, PCDHGA12, KIAA1549L, SLC31A2, AMPH, SORBS2, SHISA9, TMED10, KCNAB1, CFAP43, SAMD3, C2orf15, CLEC4D, EMX1, RSBN1, RNF6, KIRREL3, OR4K2, NCF2, PHC2, C6orf58, SLC34A2, GRK3, ACSS3, DIPK1A, MOG, TSPYL5, THNSL1, CCDC177, KRT12, MAGEB4, TNNI3K, MICU3, SPON1, AAK1, KRTAP10-2, APBB3, MX1, OR8J3, HFM1, ATF3, ADAMTS14, IFNA21, ST18, SAMD7, REST, SYT9, SPRR2D, NAA40, MARK1, CLVS1, SYT16, DSG1, KLF14, SLC35B1, OR2AG2, TRMT9B, MFSD6L, GUCY1A1, BRPF3, PPARG, ARHGAP9, DENND2C, ZMYND12, GTF2I, PLEKHF2, PRSS12, ALDOB, PPP2R2A, VWC2L, DRD5, SHE, ZSWIM5, SOX21, ISL1, PNLIPRP3, OR1G1, GIMAP5, TAAR9, JAM3, MIX23, ARMH4, ALPK2, ZDHHC13, CHST9, CYP3A4, FSD2, VAT1L, CAPN6, PLPP6, EML1, ZNF292, CALCR, CRYGA, PKNOX2, AFM, ZSCAN2, SYNPR, FNIP2, MAF, HELZ, NECAP1, STEAP2, VAMP3, RNF34, IL38, TAAR2, SPATS1, PDGFRA, GPR61, KRT38, RPL38, RASSF10, EPPIN, FAM3B, SULF1, EPHA4, AQP4, RSPH1, KAT2B, OR6C6, NCR2, FOCAD, DHODH, LMX1B, SLAMF9, BNIP5, SDK1, QPCT, SVBP, SATB2, MRGPRX1, OR51I2, BET1, IFNA14, LMO3, LCE1E, OR4K13, MGMT, TEX10, CHRNA7, LHFPL4, ELOA2, PRKAG2, ATP6V1B2, UQCRQ, SLC5A1, LGR5, NKX1-2, CLINT1, CEACAM1, ASPA, ARHGEF7, TEKT3, CASR, GBP4, SLC6A12, CIMAP3, SLC44A1, PACRG, ASTN1, FGF13, KCNMA1, TRIM58, ELMOD1, DGKA, KIF17, ZNF250, ASPHD2, OR8K3, CACNB2, AMOTL1, ZNF644, PHLPP1, SPTA1, CHSY1, CIB2, KRTAP21-1, MOXD1, LRRC31, SLC6A13, L3MBTL4, STAB2, DUSP10, XAGE3, TMEM176B, SPINK1, TAP1, OR8U8, BTNL3, GABRA1, CLEC4E, MAN1C1, CHRNA1, SUPT3H, GRIA4, ANKRD6, OR51L1, CCER1, ZFHX2, TTC29, FAM110C, CSN3, CCR4, PLBD1, SNRPB2, NHLH2, ERC2, SIDT1, SLC45A1, NUP133, OR2L13, TBC1D1, CR1, FBH1, ZSCAN23, NME5, EOMES, YBX3, ATP1B4, VWA3B, NOS2, DCAF8, TMEM200A, TRIM50, KCNQ5, LGI1, NADK2, TACC2, AFG2B, MAGEB1, LAYN, TCL1A, SLC25A5, NT5C1A, MEDAG, MEP1A, UBQLN3, GPC5, TRHDE, PTF1A, AKAP3, PEA15, TTLL2, PRR15L, VPS26B, RELN, GRM3, RBFOX1, ADCY2, OR6K6, RAMP3, HOXD10, OR10A2, ZNF572, CDC50A, OR10R2, GRM8, CYFIP2, RIIAD1, TAL2, DDI1, LRRC1, KLHL32, PAX3, IL20RA, DNAH9, CCDC196, TMED3, CREB5, ZNF280A, CYP4V2, CACNG3, KRT222, TUBA8, ROPN1B, POTEA, OR2K2, CRBN, ANKRD35, FLG, PTPRR, HOXD9, CHRDL2, GRIN3A, CHCHD7, CMAS, CDH20, HOXD13, PARP15, OR2J3, CSNK2A1, RFPL3, TMEM208, FOXN4, PLCL2, ARHGAP8, ST8SIA6, MYO3A, CHDH, KCNS3, RASGRP1, EGFLAM, ANKS1B, NAF1, KRT2, PABIR1, RNASE11, RAB21, SLC36A4, IGDCC3, NSUN7, CLEC4F, SGO2, PAGE1, GEMIN5, TACC1, FCRL6, RNF8, FRMPD1, MCF2L2, ZC3H15, GPR155, ENPP5, ABCB5, PECR, NTF3, KCNG2, LCMT2, OR51A7, NTRK2, MITF, ZNF521, GARIN6, ST8SIA2, OR4N5, OPRM1, KIAA1217, OR10A5, ANKRD55, SEC62, NKIRAS2, SLC8A2, IRX1, TMEM119, SLC4A3, PPP1R9A, SLC22A15, DBX2, MYH4, HABP2, OR51M1, HDGFL3, TDRD7, HEPACAM2, C1QA, DGAT2, PI15, GRM1, ALMS1, TMEM266, RADX, CA8, EPHA7, BHLHE22, EIF5A2, CARTPT, UTP25, GAB1, MS4A1, RCAN3, NOL4, PCDHGA10, ZNF830, ALKBH1, PNLIP, BACE2, BCL2L11, LRIT1, SPDYE4, FAM89A, OR12D2, KRT27, CER1, CFAP184, FAM117A, AMER2, CDH7, PLXNC1, DCD, TAS2R9, VLDLR, MFAP3L, VAX2, CARD11, DYNLL2, SPATA31H1, HSD11B1, MAST4, CIMIP1, SOX5, PLAAT1, GNL2, FAT2, ASB8, ASAH2, CTNND2, EBF3, KCNU1, STRA8, GP2, TMEM215, CR2, GPR12, KRTAP19-2, NDUFV1, NRK, MAP6, CORO2B, PFKM, TAC3, SCAMP1, FMO3, ZDHHC23, OR51E1, OR6C4, FMN1, KATNBL1, ACAN, PCP4L1, KRTAP25-1, FGF20, CCRL2, DMRT2, BEND5, AGL, CEP295, CERKL, POU2AF2, COPA, IL1R2, BARHL2, CXCL10, OR9Q2, GPX6, ADIPOR1, PHF14, ADAMTS18, OR51G2, ANP32A, CLEC14A, GSX2, KLHL13, GPR88, NEO1, MYT1, EMILIN2, CTCFL, ARNT2, DLG2, ARHGAP44, CA2, GDF7, CXCL1, CADM3, FCRLA, SPAG6, DLGAP2, NPY, DCDC2, FAM217B, RORA, HOXA3, KDR, PKHD1L1, DMD, HOOK1, PDZD2, DEFB127, MDM2, IL31, INSL5, NR3C2, SMO, MAGEE1, PHYHIPL, DMRT1, ETS1, IFIH1, TMPRSS2, OR10Q1, GIPC2, DNAI1, DNAJC24, FBXL7, LY75, PAX1, GABRR1, SPACA1, PKDREJ, GPR78, KCNH7, OXGR1, APOB, PPP2R2B, HOXA2, KIT, PSMD3, HORMAD2, KRTAP9-1, SCN8A, WFDC2, NCSTN, RBP4, C3orf70, GREM2, UBE2J1, NR2F2, WHAMM, PATE1, CRACDL, TAS2R8, HERC6, DAPK2, PHACTR3, TADA2B, SMARCA5, IL7, GPX5, ADAMTSL3, OLFML1, GPX8, OR4D10, CLRN1, SLC34A1, CBX2, RIPPLY2, CXCL11, NCK2, TBC1D21, P2RY2, CCT6B, RALGAPB, IL31RA, DCHS1, CLTRN, KHDRBS3, STAC, DCAF4L1, LSAMP, TLCD4, DSP, CNKSR2, SYK, ADAM7, GRHL3, FLG2, FTSJ3, PPP1R3B, AJAP1, SLC14A1, PPARD, RPS19, GNA14, FAM162A, MYB, CACNG2, ALG11, SLC17A4, TACR2, SPRR2G, ERMN, NCAM2, DCX, TAGLN3, GATA6, DTNA, PIK3C3, FARP2, HSD3B2, ARHGAP15, DUSP22, TCF24, ELAPOR1, COX6A2, OR4B1, GABRG1, SEZ6L, MAP4K5, UBE2E1, FAM174B, PPP1R17, MCF2L, LRRTM4, ZFPM2, PTN, DKK2, ZDHHC2, WASF3, NRG2, PAX9, GCA, ETV7, GJC3, HLA-DRA, NRG1, DHRS9, RNF20, PCDHGC3, B3GLCT, HLF, CYB5R4, USP18, SPO11, CHN2, ENDOD1, C17orf75, MNDA, SCTR, NKX2-1, CNGA4, ZNF462, RSPO2, CHD6, OR51Q1, LHFPL6, RASSF5, MTSS1, RFX6, OTOR, KMO, TCHHL1, HTR7, UBE2F, NIPAL1, CNIH3, DDX53, GYS2, LIMA1, SIX6, SEC61A1, UNC5D, SLC1A2, HILPDA, C8A, NAA38, PROM1, GLS2, NPY1R, OR4M2, NPY2R, CNTN5, FOXF1, ALB, HDAC2, ADGRG7, AGMO, UACA, RCBTB2, SOBP, PCDHB3, ZPBP2, THTPA, SALL2, CBLL1, GPRC6A, IL26, SSX2IP, POU3F3, RGS7BP, RANBP17, BMP3, BACH2, OR8D4, OR56A4, NDUFA8, ESR1, IGF1R, TSGA10, CCDC172, GFI1, NLRP14, MMP3, SATB1, MPPED2, CBY2, CHRNB2, RRS1, FUT4, HERC3, SLC18A1, CFAP100, NACA2, OR4D2, RAB2A, OR1N2, NOX5, MIER3, LYRM1, DAGLA, OR5K1, ZIC5, HAND1, LHFPL3, CD48, MCTP1, KRTAP19-5, BRINP2, GALNT4, GPR63, ICA1, TUBA1A, KCNJ3, CYP2R1, CDH9, TPRX1, GDNF, UBE2QL1, RNASE4, DTNBP1, PRDM13, CECR2, NPAS3, CADM1, FBXO9, IL22RA2, CRIPTO3, GIT2, DOCK8, CACNA1E, IKZF1, OVGP1, CNTNAP2, TPP1, TTPA, ZFYVE28, HOXB6, CLEC5A, MMAA, ATP2C1, SLC35A4, LEMD1, HACD4, ADGRB3, OOSP2, IL17F, ITPRIPL1, TDRD10, TM6SF1, FAM20A, S100A8, OR1J1, RUNX1T1, GLDC, OR6C1, ZBTB18, KCNA4, FHL1, NSG1, PPP1R14C, CHN1, SOWAHB, POPDC2, CPLX4, PIAS1, SEPTIN4, USP4, CTLA4, ETV3, ELAVL4, KRTAP9-2, CHST4, LHX9, PTPN3, CCDC92, UBE2E3, STPG2, CD163, SP110, SLC2A8, STXBP5L, DYNC2H1, SLA, HEMGN, STK32A, FAM228A, SGSM1, SMAD9, NPPC, UBXN10, SIX1, SELE, ZNF800, VPS50, TECTB, FMO2
Column: supp_gks1255_nar-02165-x-2012-File010.xlsx-Sheet1-EZH2-mTP5_target_genes
Caption: Supplementary Data

Paper: PMC3553949
